Source: Rummagene, which extracts columns of genes from supplementary tables. Genes are given as human symbols even where the study used another organism, and not in the table's order.

Genes (11): DDB2, WDR62, ASPM, EDA2R, TP53, CIT, CDKN1A, RPL13A, ZMAT3, KNL1, FDXR
Column: mmc1.pdf-11-Table_S3_List_of_primers_used_for_qRT-PCR_related_to_STAR_Methods

Genes (2323): KCNS3, GPR83, EMX1, TSNAX, BRME1, SNAI2, TRIM55, PHLPP1, CCP110, PRXL2B, EPN3, SERTAD2, PHACTR2, TMEM131, FAM169A, MARVELD1, NMNAT2, SPRY1, GTF3C3, SMIM3, SLC22A15, RBM4B, OLFM2, UBC, CLK2, SELENOK, MANEAL, CTSO, IDS, RAB21, SLF1, WDR62, KCNN4, DGKI, RRAD, TMEM63B, CEACAM1, TET3, TBL1X, DDIT4, TXN, RPS3A, PARP10, INSIG1, BTF3, PTGFRN, CENPI, GALNT2, ACTB, SETD1B, TVP23B, PIP4P2, WEE1, PDE1A, FRMD4A, DKC1, STC2, MAPK7, NADSYN1, FAM193B, TIGAR, FSCN1, DHCR7, GPRC5C, TCAIM, TMEM106B, ZNF711, TMEM169, WDR6, ZNF440, POGK, DRAXIN, NACA, RBM38, CD79B, PODNL1, AKAP10, FAM53B, DTX1, ATP6V1E1, NUAK2, APOBEC3C, EVA1C, ASTN2, BICDL1, MTO1, POLR3H, NCOA4, DBT, ETV7, KRT8, GAK, ZNF583, RPRD1A, INPP5D, ITPKC, UHRF1, CSPG4, ZNF845, CCNK, UVSSA, EEF2, CCDC78, RBL1, ING1, ICOSLG, CIAO2B, LRRC45, SKP2, KIAA1191, METTL15, SIL1, CDKN2C, YIPF5, PNISR, PDGFRB, RPL39, PRPSAP1, SMAD6, MAB21L2, RPL37, VASH1, CDC50A, CASZ1, CEP152, LMNA, GAS6, CCNE1, CCDC43, CTNND1, CXXC1, CERCAM, TMEM65, KRI1, RIMBP2, PTPN3, SPTSSA, NTN1, TMEM9B, KCNK2, CEP120, ESYT2, ARHGAP28, EZR, GABARAPL2, C2CD2, KNOP1, TMEM59, DIS3L, TTLL4, SOX4, RPS9, TGDS, ITM2A, KCTD9, TRPV3, ARAP1, SERPING1, TSEN54, GPR20, OGFRL1, FAXDC2, POLM, NTPCR, ZNF254, MCM3, S1PR3, ACSL1, LAMP3, RABGGTA, EIF2A, RNF149, FILIP1L, IKZF1, ATE1, MRS2, RAD54L, BTG3, SCN8A, KPNA1, DTNBP1, PHGDH, SGPP1, IFI27L2, JUND, RPS26, ZDHHC11, CDC20, TBC1D2B, NRG1, G6PC3, BLCAP, ATF3, RFX5, TRANK1, WDR38, CRAT, SLC1A5, SSR4, WSB1, CNTNAP3C, SPHK1, GEM, TERF2IP, NRXN2, CLDND1, DBNDD1, CDCA8, REV1, STEAP3, FRS3, RPS20, SLC25A37, LMNB1, EIF2AK3, MDGA1, CALD1, PCDH17, ARIH1, ABCA1, PABPN1, CCDC90B, TRIM21, ANXA4, BPNT1, DHCR24, ZNF114, CYRIA, HAS3, EDN2, RIC1, NDRG3, IP6K3, GARS1, MTURN, ANKH, RPL21, GMPPA, STK38L, PLEKHA1, DUSP8, GALNT17, GPR162, FUNDC1, FNTB, SLC4A9, SRSF5, GIT1, LTAP1, FNIP1, TOMM20, SMAP1, ZNF264, ZBTB12, C1QL3, UBASH3B, TACR3, GPD1L, HSPA4L, SH2B2, HCCS, NEFH, ATAD2, CCNF, GLTP, LOC112694756, GSDMB, PLCXD1, IMPA1, ZFYVE1, CYSRT1, MTARC1, CHKA, ALG9, TOB1, AMZ2, CDC6, RPL7A, ANK1, SDHC, FAM222A, MXD1, CDC42EP3, BTN2A1, NOP58, KCNA7, PTBP1, GDF10, AURKB, BCOR, LRRTM2, ST6GALNAC5, VASH2, SMAD5, C1orf105, SPP1, SPTY2D1, VMA21, ALPK1, TWSG1, FNIP2, RALGAPA2, RPS5, RAI1, NECTIN4, UFM1, VPS26B, CD24, E2F8, SOX1, CYLD, MED27, CNNM2, LOXL2, ZFAND5, GNPTAB, CD200, ATP6V1H, ADD1, RD3, MAML3, EFCC1, ACBD6, S100A1, SNAI3, LAMTOR4, KIT, CTSV, CD99, LRRN1, BRMS1L, MEST, BRCA1, SASS6, EPB41L4B, MIS18A, MED22, TRIM7, SLC25A5, SPATA18, PDE4DIP, REEP6, SFMBT2, PWWP3A, ZMYND19, HS6ST2, UGCG, MAP1A, SYDE1, TROAP, AP1S3, RPL7L1, CDC42SE1, FST, EPPK1, KLHL28, LRPAP1, RPL32, PCDHGB7, MKI67, PAQR7, SIX5, KLHL20, CPEB4, SLC16A6, MAST1, DCTPP1, SRRM2, CATSPERD, HMGXB4, ARFGAP3, SAR1B, AHCTF1, TECPR1, ICAM1, RPS27L, MVK, WWP1, NALF2, TATDN2, NKX1-2, CROCC, CCDC102A, TGFBR3, HDAC9, CARD9, GLYATL1, SPRYD3, CPNE8, RANBP3, RPAP2, MTX3, E2F1, SIRPA, RPS24, ZNF37A, H2AC11, TTPAL, NLRX1, SSR1, RHBDL3, LRRC37B, RIN1, RBBP7, STRC, MIS18BP1, CCDC60, CEP162, PLAAT3, IQGAP3, TUBB1, GFRA2, ARK2N, BPNT2, JPH1, MAGED4, PIP4K2A, TNFAIP8, CDCA7L, FRMD6, CSNK1G1, TSKU, POLE2, RASSF7, GMEB2, PGBD5, PHF13, NMD3, HACE1, RPL7, TSG101, TXLNG, MTX2, STN1, MGRN1, MYB, SIPA1, WDR25, TRIB3, PALS2, MAP1LC3B, CACNB3, QTGAL, HDAC5, MTHFD1, RPS11, SLC12A4, SOX9, ZMAT3, CFAP92, ELOVL2, PLOD2, ABHD4, CCDC14, MASP2, FAU, CDC25B, USH1G, DNAJC21, ZNF563, STMN2, ECHDC2, LRATD2, ORAI3, SLC35F5, PRKG2, SC5D, PDLIM4, PLK4, PRPSAP2, GPRC5B, SATB2, CHAF1A, KLHDC7A, RPL9, ATG9B, RNF224, SLBP, SRSF4, HILPDA, CADM1, ASRGL1, FAM111A, TEK, EIF4H, CXXC5, DCLK1, UBE2H, TRNP1, BBS4, TCEAL7, YES1, YBX3, NIBAN2, DMD, SLC7A11, PARM1, PDGFC, ST6GAL2, BSDC1, RAB36, RAB3A, RND3, CCNG1, SUPT5H, ABCD1, ZNF143, MACIR, CTSL, SCARA3, CRACDL, AK4, RGS16, ATP6V0B, CNTNAP1, KDM2B, ACSL4, KCNN3, SMIM10L2A, ARHGAP33, PABPC1L, TWF1, SAMD1, CHRNE, LRRC4, B4GALT3, ME1, TBC1D4, AMN1, RAB6A, HMGA2, RBM7, DMRTA2, PPP1R15A, TMEM39B, AUNIP, IVNS1ABP, CBX2, SLC68A1, ARHGEF3, CCNH, RIPK4, ARFGEF2, FAM156B, TCHP, LPCAT4, S100A6, FZD6, KIAA1549L, KCTD15, TMEM97, NFAT5, PCDHB14, INPP4B, TMTC3, SPATA33, PLCB3, FAM162A, TRIL, SLC17A6, LIMD1, CYFIP2, RPL10, SBF2, LCAT, RASL11A, ING5, C14orf132, SFN, EML2, NCAPH, CATSPERG, BACE1, EFNA2, RAB39A, OGFR, PLCD3, C11orf87, SPOUT1, MAD2L1BP, CAMK2B, DYNC2I1, KCTD11, TTC5, TBCEL, MCM7, CCDC93, CD70, RRN3, SCN3B, TCEA3, USO1, RHOB, PPM1A, SMARCA1, SLC45A3, HNRNPR, ZBTB6, BBC3, NRBF2, RHPN1, RRP1, AADAT, DCLRE1B, DNAJB5, NSF, GOSR1, UBE2QL1, FZD10, DDX23, SMAD9, CMBL, LRFN1, C1orf226, SMN2, LOC128125822, CIT, RECQL4, UBE2Q1, CARD8, AP1S1, VEPH1, PRDM1, IGSF9, ARL5B, LYPD1, PAG1, ANKRD36, ACD, CTCF, SRGAP2C, TNFRSF10A, DNAJC9, CENPB, TACC2, RPS27, CSTF2T, PEX19, FGD6, SAMD8, MLLT6, SERTAD1, RNF182, HMGB2, DDX11, BTBD17, EGLN2, NEFL, DUSP5, SMIM18, RPS13, TRIP6, JAG1, PTBP3, LATS2, KIF15, SAT1, LRRC75A, IGSF11, SGTB, CLSTN3, EAF2, SF3A3, CSTF3, FAM240C, RRBP1, CCDC192, MAP3K5, NEIL1, TGS1, GRIA1, SLC5A6, CNOT8, ZNF385A, MMGT1, NKD1, UBTD1, ZNF703, INTS6L, GOLGB1, PCNA, GCC2, MVB12B, RPL11, SNAPC3, PIK3IP1, PIF1, SOCS1, TIMELESS, SMC3, TSPAN11, TAOK2, PEX5L, KCTD1, MNAT1, GTF2B, JMJD7-PLA2G4B, SYF2, ZNF331, BTG1, SMOC1, GBE1, DMXL2, CREBL2, TRIM66, TMA7, PDE1B, PSD4, IKBIP, POLA1, FADS1, DMBX1, B3GNT5, APOE, IFNAR1, CRYBB2, LETM2, RASA3, GDF15, CTTNBP2NL, OSR1, SDE2, TMEM128, AASDHPPT, SYNE3, RPS8, SPTBN2, CLDN6, EFNA5, ABAT, DNAAF3, F13A1, CTNS, PRKCD, MAFK, HMGXB3, MED21, PCDH18, TLE4, BACC1, DACT3, ZMAT1, KRT80, RNF14, ANKRD13C, BEND4, NOPCHAP1, HOATZ, SLITRK4, RPLP1, ERN1, FBLIM1, CNTLN, DAAM1, ITGA5, MALT1, MCM5, PPP4R3A, TFAP4, PIM2, CNTRL, SEC14L1, TNFAIP2, TBK1, CLCN1, PAXIP1, CLN8, TRERF1, CSPG5, CHMP3, URB2, FOXM1, CSF1, ABCC1, RFC1, EIF3F, POLD3, RPS16, PLD5, ZNF677, CEP85, CDH20, PFKFB3, MAGI1, HTT, PHLDB3, KITLG, SLC25A3, MARK4, GABARAPL1, KREMEN1, GOLGA4, PTPRU, BAZ1B, SRSF6, EXOC8, LYPLA2, DISP3, CCNB2, NEK7, COX4I1, GPT2, ADM, SS18, ASAP2, ACTA2, MCM8, RAD18, CD93, ONECUT1, TM7SF3, SLU7, LACTB, TRIM35, BLOC1S6, RAB7A, TRAF4, ASPNAT, USP37, CCDC177, PLXNB2, DTWD1, PCNP, IFFO1, PTCHD4, HGFAC, PSME4, LPAR2, FADS2, IKZF5, PERP, CFLAR, SAPCD2, RAB33A, CAVIN1, RASL10B, NLN, ASF1B, ARHGAP42, MED23, SPNS1, GASK1B, DOC2A, KCNN2, BCL2, AMOTL2, CASP8AP2, FMN2, ATP6V1A, NRTN, SCD5, COL5A2, F11R, FAM171A1, MPP1, PGPEP1, BTBD1, CHMP5, ANGPTL2, ZBTB8A, RAB5A, SLITRK1, SERTAD3, RCC1, NRM, ITIH5, SHANK1, SLC25A53, GUCY1A1, SESN1, CNOT9, RC3H2, BCLAF1, LRRC19, PIGW, SLC60A1, SLC1A4, FAR1, ALG6, RAB39B, RIOK3, TEAD3, TAGLN, TIMM21, RHOBTB3, USP51, ATG4A, NCS1, DUSP6, BLVRB, FEZ1, SNURF, CEMIP2, KLHL14, ENDOD1, USP28, UBA7, DSC3, ARL4A, DPYSL3, AK3, TLCD5, IFT74, SETD6, ARID5B, DTL, SHANK2, ARL8A, XPR1, HAGH, SPMIP9, GNE, ACER2, FBXO38, C3, EPB41L3, PRKD1, HERC5, IQSEC1, GTSE1, RFC3, LIN7C, TMEM121B, CAPRIN2, DIDO1, PRDM5, NPIPB4, RRM2B, CAMKK1, POPDC1, CCDC85C, CHMP2B, COL7A1, CLK1, ADM5, SLC7A2, PCGF3, KCNG1, NAP1L2, SYT2, ARF4, SLAIN1, MIMS2, CCDC32, KCNC4, TMEM263, AP5B1, ATP8A1, WDR43, LIMS1, POU3F1, SSR2, MED13, IQCJ-SCHIP1, SLC20A1, CEP85L, MYL12A, SERINC5, MINDY3, PHF19, CABYR, COLGALT1, MYCL, DAB2, CHST3, ARHGAP21, MGME1, SRSF7, RFWD3, ZNF790, RGS20, CARS1, SLC25A29, SRP68, TLE1, ZNF354B, HEXD, MAST4, ZNF704, FHDC1, SMO, TENT5A, HCFC1, HAUS1, NBPF1, SPTBN1, PSMB1, FANCA, DBH, TP73, CPE, NRP2, CRH, SUSD1, SINHCAF, POLB, PLCD1, SCD, APOOL, RCN1, FEN1, SV2A, RFXAP, CYYR1, KIFC1, GOLGA8A, DPYSL2, RTN4RL1, ZNF654, SPON1, SRRT, FBXL16, KBTBD11, PLEKHA3, RPL18, RTCA, ARHGAP9, SLC7A1, NUDT12, SENP6, DONSON, SLC11A2, CHML, RFX2, SGMS1, PALLD, EML1, HSPB8, MMP14, SLFN13, GSN, TMED4, KANK2, BMP7, C21orf91, FAM167A, HIGD1A, TMT1A, RABGGTB, SP6, CREBZF, IER3, RAD51D, RASAL1, ABTB2, GEMIN4, DIRAS1, ZHX3, SLC25A17, NKX2-5, RASSF2, MGST2, MCMBP, ZNF471, ALKAL1, DNMT1, P2RX3, EEF1A1, SERTAD4, FAM174A, SULF2, IRGQ, CDC42, SLC38A2, TRPM7, USP15, CDC25A, CASK, PLPP3, KIF26A, SHOC2, ORC1, RCOR2, USP40, EFNB3, ANKRD42, SPTLC1, FLT4, IFT140, KANK1, ASCC3, DHRS3, DOCK8, ADRA2B, CHEK1, JRK, BAG2, AKAP1, PDZD4, UBR1, NSD2, MYOM3, SP9, HSDL2, DZIP1, VASN, PAXBP1, NDST3, NPIPA1, GLI2, DDX59, WDR76, CDCA3, LRIF1, WNT3, AP3S1, CHDH, IL18BP, SIAH2, SUGP2, ZNF341, HHAT, ATP6AP2, SIN3A, GPX1, LRRC20, BMI1, USP2, WDR1, BLTP1, MARCKS, EPS8L2, GHITM, DPYSL5, TPM2, IKBKE, AKAP3, SFMBT1, METTL8, ACIN1, COPS2, RHOBTB2, AMD1, KRCC1, ZBED4, DENND2D, SIPA1L2, PBX3, TINCR, VPS33B, STARD4, PHLDA3, INPP1, LAMC1, WDR59, FITM2, BASP1, TENT2, HUNK, SORBS3, EPDR1, PANK1, PRKAB1, ISOC1, TMEM120B, ZCCHC8, FBXO8, PPAT, PPP1R10, ANKRA2, CMTM6, NAGK, TOX, RPL5, KCTD13, CAD, SNX2, PCSK5, LITAF, SIKE1, SPIRE2, P2RY11, SSRP1, NACC2, RALGAPA1, FGF2, SAC3D1, MSTO1, JUN, SENP5, SELENOM, TYMS, MYCN, HEG1, NDUFAF8, PMAIP1, ACACA, SPRTN, NINJ1, MYADML2, MMP2, BMP2, PRIM1, TMEM178A, MAFB, GDI1, LNPEP, SCOC, BLM, GRAMD4, RFX3, RFK, REEP2, YPEL1, ZNF79, INKA2, CNKSR3, NIPA1, GRAMD1C, SMG8, HPS3, PTPRB, NFE2L2, PLK1, COX6A1, TARS1, TNFRSF10C, CLSPN, HOXC13, CHRAC1, TNK2, BIK, ING2, DPH1, MRPS34, SOX12, FAM111B, SLC2A4, PLEKHB2, P4HA2, HNRNPF, FAM171B, FILIP1, PSTPIP2, COX17, LMAN1, TRA2B, PRKAR2B, PTEN, KHDRBS3, TMEM117, MYO6, CNN2, PRDX6, GXYLT1, TJP3, TEAD4, FRS2, TNIK, SLC2A4RG, TACR1, FBXO43, MAP7D3, FOXJ2, PCK2, BAG5, SHMT2, RGS7BP, FCHO1, TMEM127, RPL6, EGR3, BTN2A2, PARS2, GJC1, SCRG1, LDB2, TCF15, PIM3, TFB1M, TMEM17, PELO, RPS23, SEMA3G, WBP2, DMRTA1, EFS, C8orf82, PHYH, ARRDC3, TM2D1, ATP6V1G1, PNRC1, NME1, FTL, ALDH1L2, PLK3, MOV10, CCDC88C, MAPKAPK3, ACAD8, GDNF, MZT1, MLF2, JCAD, FBXO22, PLCH1, KHK, DBF4B, PPFIBP1, CDKN1A, KIF20A, RPS6, LPCAT1, SRF, FOSL2, EMILIN3, NMT2, ZBED11, CHAF1B, RBM18, LSM14B, TAF10, ADORA1, DUSP9, SHANK3, ACTA1, MOB4, PAIP2, ATAD1, PDE4A, PFDN1, EPB41L4A, INCENP, ANKRD33B, CLCN3, FMNL2, ARHGAP35, E2F2, WDHD1, TPMT, GALNT11, C22orf23, CXCL12, RIMS4, TMEM250, E2F7, ZFP36L1, POMT2, MTSS1, CROT, TNFSF9, TMEM81, DPP8, USP1, CBX3, LMO3, LPP, HSD17B14, CAAP1, VWCE, ZBED8L, VGF, TACC3, FAM107A, FURIN, RNASEL, TNFSF10, MYPN, DIO3, PRRG4, RPL31, CFAP77, TK1, CPEB2, SERPINE1, CARF, SPATA7, SLC6A9, RB1, KLF9, NEDD4, DCLK2, CDT1, MAP3K8, SLC7A4, ATG14, NCR3LG1, GAL3ST4, RPL4, CBLB, GPRIN1, RPL13, XPNPEP3, MYL12B, BMF, IRF2BPL, TOPBP1, ODAD2, TAFA4, TOR1A, ATAD5, SLC4A11, WDR19, ARFGEF1, TICRR, NKTR, TIA1, PCDH9, AEN, CTXND1, MRPL49, MUTYH, NTRK2, SDHAF4, DDAH1, FZD8, NRXN1, UQCC1, SH3PXD2B, SEC61A1, DBN1, STK3, CHD9NB, RPL37A, NSD3, MCM6, BAZ1A, EGR2, H2BC21, XPOT, FAM13C, RPSA, NANS, ZNF318, ILDR2, MSH6, CHD9, ZNF277, PKN3, PAX7, COQ10B, IPO4, CLCA2, WRAP53, ZNF142, ANKRD28, CENPU, RTL5, IER5, KLF15, STX6, ADA, ANKS6, PCNT, FOXS1, EIF1B, EDA2R, TCF20, CELF2, TUBA4A, SRA1, IFITM10, LRP3, TRIAP1, ATOSA, PHC1, ZMAT4, ITFG1, MSX2, CUL5, BARD1, UNG, KLF16, NIPAL1, PYCR1, LRP10, HSPA13, ROPN1L, CRPPA, MYBPC2, CDC42BPG, BEGAIN, RMI2, RYBP, LRCH2, SRRM1, MARCHF1, TMEM33, BCL3, PRRG1, PTDSS1, SPTLC2, YRDC, NAGS, SMC4, PDLIM1, RHOU, PRKX, TRUB1, C1orf198, RPS18, STOX2, TPX2, LDLR, TCF19, PROM1, HK1, ROCK2, ZNF805, CHAC1, CAPZA2, CORO2A, RAD51AP1, SDK2, CDHR1, NCOA7, GPR50, AIF1L, UST, ELFN2, H3C10, PSIP1, CNOT12, CXCR2, TANK, BKGD, APLP1, SLITRK5, SPAG6, FOXN4, NXPH2, ANKRD65, MIER3, DRAM1, PLAUR, ZMIZ1, RGL1, GNAZ, LMNB2, TRPM6, LMBRD2, UHRF2, KIF4A, SIAE, CEACAM21, MOCS2, SCML1, ZNF561, YIPF4, TAFA5, NUP62, FOXRED2, CLN6, EIF4EBP1, LYNX1, GABBR1, RETSAT, MPPE1, YOD1, CDCA7, KBTBD6, DDX17, MBOAT1, SERHL2, ADGRG1, NBPF14, SERPINA10, TAF13, UQCC6, TERT, HSD17B7, AKAP9, FBXL5, PLEKHH3, CDK5, TNFRSF10B, LIF, CDC7, PHPT1, CLIC6, MCM2, CFAP96, IGF2BP1, ARVCF, MICALL1, ENC1, ZNF215, C5orf15, FOXI2, EIF3E, PNMA2, KIF3C, ZC3H14, NDUFB5, TRIM5, NEU1, LRRD1, CFAP144, RPS12, RPS4X, UBR7, ZBTB21, DEK, CD101, TPRN, THBS1, TTC14, GTF2H4, ITGA3, DNER, ZCCHC18, SQLE, NAPG, DSN1, CSPP1, SNAP47, KLHDC8A, REV3L, SCN2B, RGMA, H2AC4, ARID3B, OCRL, CACNA1G, GRB10, STOM, FDXR, INHBE, RAB8A, CBX6, CELF5, FCHO2, NIBAN1, GPR63, PRPF39, SYPL1, SLC35E2B, KANK3, ITPRIPL2, PLCB1, TAFA2, TMEM109, KCNC1, FOSL1, MXRA5, RPL3, NDFIP2, TAC3, SLC38A1, PUS1, RPL10A, ELAPOR2, MDM2, ZDBF2, ANP32B, TTC34, TNKS2, DBNDD2, DNAJB4, SRGAP3, PARP2, RPL18A, UTS2R, RUSC2, THAP8, AK1, DNMT3B, IFITM3, MYD88, ACTG1, SLC25A30, TRIM3, EI24, SCN4B, NOS1, RAPGEF5, SPATA31G1, EIF4A2, COBL, APH1B, LRP12, ATG13, KIAA0930, PROX2, PARD6G, CPT1C, HIRIP3, CYSTM1, NKIRAS2, ACTR6, NARF, ARID3A, CDH26, SOX2, ADIPOR1, AMPH, RUSC1, IFT172, C1orf21, PRKD3, REL, ALAS2, OTULINL, ALDH1A3, NOTCH1, KLHL12, AGPAT4, STAT5A, BAK1, GAS1, PTP4A1, MTPN, GAS7, LIX1, TBC1D9, NPHP4, SRPX, HLA-C, MAP7, PPP2R5A, PRKAB2, STK17A, HRH3, DAG1, SYNE1, ZNF600, ANKRD46, KLLN, MRPS35, DBP, TMEM59L, ANKRD9, POLE, CHMP1B, CEBPZOS, DNAI3, RPL19, B4GALNT3, SAMD5, SANBR, FANCE, FXR2, TP53I3, PLAA, E2F3, FRMPD2, MOB1B, CYGB, DORIP1, PRRT2, CEPT1, PTCH1, EHMT2, BCL2L13, HES1, CCN3, ADD2, TLE3, HTRA1, CFAP36, SLC30A1, TOP3A, MRPL42, IL22RA1, ATP13A5, GTPBP2, CORO1A, SPRY4, DDX39A, C2CD4C, PPP1R15B, BCL7A, PRR36, IER2, PHTF1, NUPR1, ZBTB43, RAB44, SFXN4, KIRREL2, PKMYT1, AATF, GINS2, ACTR3B, PKN2, PPRC1, PGF, APLN, EPHA2, RNF11, PHC3, KCNQ4, RAP2B, FAM3C, BET1, RPL23, BEND3, NBPF15, WDR47, SRSF2, ELF2, GAPVD1, HLA-B, ADCY9, GRHL3, SLC25A21, TARBP1, JPH4, LFNG, PCMTD1, KRTAP10-2, CREG2, ABCA12, FAM161A, KIAA0232, INAVA, MICB, BAX, SMTN, CILK1, ZNF718, MAP1LC3A, NDUFS1, RPL14, STRN3, RPL12, TMEM192, TRIM9, YPEL3, KDM1B, PIDD1, ATOH8, GCNT2, RPL36, EDIL3, SLC7A5, DNAJC18, ALAD, SLC25A45, TRIM2, C6orf118, MIDEAS, MICA, RALGAPB, POLR1E, RNF175, PLOD3, DCUN1D4, NHLH2, EDARADD, TMEM151B, RADIL, GTF2A2, DOT1L, OSTM1, UNC5B, CABLES2, ABHD16A, LACC1, TRAK1, BAHCC1, DCP1B, ZMYM3, ABCB8, ZC3H6, CEL, SRSF8, MAP2K6, CA2, DPP3, TEDC2, FOXN3, FRAS1, MYO1D, DOCK9, HPDL, NUP62CL, ACCS, PSRC1, JAM2, SELENOT, DUSP14, MOSPD1, SDC1, RAB11FIP2, CDK6, STIM2, TP53, FAM124A, ARID5A, GRIP2, GTF2F2, PATL1, DGCR8, KNTC1, PRP4K, SULT1C4, ZIC3, FNDC10, PPP1R3E, ITCH, CRB2, ITPRIP, ALPK2, KLHL17, FJX1, FKBP5, GPR161, CEP170B, EXOSC8, GPR157, H2BC5, PHKA2, C21orf58, ACBD3, TRIM45, LOC102723996, PRNP, PCSK9, SIGMAR1, RACK1, ICAM5, LCA5, BCL2L11, PRSS3, CWC15, DNAJA1, MXD3, MYRF, PIM1, AEBP2, XPC, SZT2, SERINC3, PSKH1, HECTD3, BLOC1S2, LINGO1, ANO5, ST13, CCNB1IP1, PHLDB2, CLDN11, PIK3C2B, TMEM185B, ADRB2, ZIC1, FSD1, AFDN, ANAPC5, PLCL2, CAMK2D, TP53INP1, PIMREG, PSMD10, TPT1, CARNMT1, MAP3K4, SDHA, MYBBP1A, RTN2, RFC4, CHST11, RIPOR2, ZNF441, RAD54L2, KCNA1, SMAD3, CLIP2, TNIP1, CACUL1, DEF6, LCN9, RNF19B, BUB1B, APAF1, FAM131A, CARM1, FIGNL1, CHM, SOX8, ZNF30, LGI4, REPIN1, SH3BGRL2, ANKRD10, PLCXD2, SBDS, CENPE, RBM39, TSPYL1, SSC4D, PPIF, SLC25A15, FCHSD2, TMEM150A, VAV2, HCN4, NBPF9, ZC3H12C, ANKEF1, TNFRSF12A, LUM, HOOK2, TANC1, GNG4, RAD51C, RGS12, PAQR4, ZNF14, CACNG4, KCNJ2, RAB8B, HDAC7, SMIM14, NR2F1, ALG10B, CASP2, HMGCL, NTN4, PLEKHG3, TIMM17A, CNOT10, TLCD2, TTLL7, ASPHD2, ITM2B, VPS37D, CACNB4, ZNF585B, ISCU, LRRCC1, TMEM150C, RAB12, ANKRD36B, SZRD1, ZNF395, IGFBP4, TMEM68, RPL13A, SLC35D1, GRM3, DNAJB14, SLC1A2, MYBL2, SMPDL3B, RRAGD, TRPV4, OPRD1, POLH, NUP50, CRTC1, TNFRSF10D, TSPAN6, CCDC57, RNF146, BRIP1, ISL2, BTBD10, RBM25, MED30, ELP4, TMEM255A, DIP2C, C1D, CSGALNACT1, AARS1, ZNF25, OVOL1, SREBF1, PLAAT1, RTN4R, ESPL1, LEF1, TAF3, MXRA7, EXO1, PJA2, DPAGT1, ELFN1, CIMAP3, OCIAD1, CGB7, CCNL1, RPS3, NOP56, SLC30A7, CDH10, METRNL, RALBP1, CEBPG, RPL29, VAT1L, BTG2, MOSPD2, ZNF468, SH2D5, REC8, FOXO1, SYNGAP1, RALGDS, ACAT1, FOS, USP53, MPHOSPH8, PLEKHM3, GAMT, IMPA2, EGR1, SNRNP27, TTN, MRPL39, INTS3, LAMA3, RHEBL1, HRAS, TIGD3, GLIS1, FAS, CERS5, COQ8A, PRPS2, MBTPS2, UBTF, TXNDC11, PPM1D, PLAGL1, HSPA5, RPL35A, CCSER2, CDIP1, TKTL1, SCAMP1, PLK2, CHL1, INSYN2A, HPCA, TYW3, NFE2L3, GINS3, CCT4, SH2B1, YIPF6, PPP2CB, MBD5, EZH2, TRAF3IP2, SYT1, ZBTB7B, DGKA, ASB13, DLGAP1, CSMD1, NECAP1, LRFN2, FMNL3, TIGD1, SESN2, KIF23, DOCK11, MEIS1, ZNF573, BORA, SNRPN, NLGN3, DAXX, PTS, PACSIN3, PEX12, FANCG, ATP7B, DRAM2, AFG2A, EME1, KCTD5, AXL, ST3GAL1, B3GALT2, GFM2, LRRC4C, SLC35G2, KCTD7, SUSD6, ETV4, PTPN18, RCBTB2, SORBS1, SLC33A1, LIMK2, SLC7A3, PCNX1, TMF1, THAP2, UBE2W, MNT, MARS1, ADAMTS10, RTEL1, HMGN5, FAM217B, DUSP7, MTMR4, LRIG2, AGER, MYBPHL, MAST2, APC2, PLTP, RPS19, PTPN9, PDE5A, IRF2BP2, PTPRE, PNMT, TAS2R43, KAT2B, CAMKK2, RPS6KA1, CDH8, VDAC2, HPS6, CDH11, L3MBTL3, SLC26A6, RNPEP, RPL15, RABIF, SARM1, B4GALT6, COBLL1, RAB1A, ARHGEF37, GADD45A, ZNF345, DUSP1, HSD17B12, IRS1, SUN2, TAP1, SMPD4, STOX1, SVIP, STAT3, TIPIN, FXR1, EMB, MARK1, UCK2, PASK, YPEL4, FOXI3, ZNF367, RIMKLB, GABRE, GAS2L1, RC3H1, SLC52A1, KAZN, CEP131, MAPRE2, RHOC, ATP1A2, CAMK2N1, AFF4, FGF8, SOCS4, SERINC1, CSRP1, LRRC55, KLF13, KICS2, GPHN, FRMD5, RPL27A, TRIM22, STX12, NAB2, CARHSP1, ZNF667, FBXW7, SLC16A2, TEF, ART5, OR13A1, PNPLA8, SOX3, OXSR1, DDR1, RPS2, SGCB, ODF2, PIP5K1A, EIF1, CPAP, RPL24, LRP8, RPLP0, TMEM229B, MRPL27, NASP, SFI1, WDR7, MAP3K12, MCM4, AMER2, ICMT, PRKAR1A, FGF19, MDC1, PELI1, RELB, ARMCX3, ARL9, HLTF, TMEM131L, GGA2, C6orf62, PPP1R3F, TRIM32, METTL14, HNRNPDL, THEM6, DDB2, RTL8A, MCM10, EEPD1, TIMP1, ZC3H7A, STX16, UACA, CCDC175, TMEM161B
Column: mmc3.xlsx-D14_05Gy_6h-gene_id

Paper: PMC11834077 (part 1 of 9)
